Paper: PMC10067674
Gene lists read by software from the paper's tables and supplementary files (Rummagene). Names were converted to human gene symbols, whatever the organism studied; row order is not kept.

Column: fimmu-14-1115794.nxml--PADI_family
Caption: clinical diseases. The names of all proteins involved in this article are shown in **Table 4**  Genes involved in this studySOX9NOBOXLMNA/LMNB1TNFPKMGFAPMKI67ACSL4SIRT2ELK1
Genes (5): PADI3, PADI6, PADI4, PADI2, PADI1

Column: fimmu-14-1115794.nxml--PADI1
Caption: clinical diseases. The names of all proteins involved in this article are shown in **Table 4**  Genes involved in this studySOX9NOBOXLMNA/LMNB1TNFPKMGFAPMKI67ACSL4SIRT2ELK1
Genes (10): TLR4, FOXL2, AR, KRT14, HMGB1, TLR7, HMGA1, NFKB1, CCL2, BIRC3

Column: fimmu-14-1115794.nxml--PADI2
Caption: clinical diseases. The names of all proteins involved in this article are shown in **Table 4**  Genes involved in this studySOX9NOBOXLMNA/LMNB1TNFPKMGFAPMKI67ACSL4SIRT2ELK1
Genes (9): NLRP3, BRD4, CKS1B, CA9, IKBKG, SOX9, MZF1, MYCN, SYVN1

Column: fimmu-14-1115794.nxml--PADI3
Caption: clinical diseases. The names of all proteins involved in this article are shown in **Table 4**  Genes involved in this studySOX9NOBOXLMNA/LMNB1TNFPKMGFAPMKI67ACSL4SIRT2ELK1
Genes (8): SERPINB2, NANOG, CXCR2, FN1, CAMP, TCEAL1, IGF1, VIM

Column: fimmu-14-1115794.nxml--PADI4
Caption: clinical diseases. The names of all proteins involved in this article are shown in **Table 4**  Genes involved in this studySOX9NOBOXLMNA/LMNB1TNFPKMGFAPMKI67ACSL4SIRT2ELK1
Genes (8): GATA3, IL6ST, EPO, POU5F1, DNMT3A, P2RX7, HLA-DRB1, MSN

Column: fimmu-14-1115794.nxml--PADI5
Caption: clinical diseases. The names of all proteins involved in this article are shown in **Table 4**  Genes involved in this studySOX9NOBOXLMNA/LMNB1TNFPKMGFAPMKI67ACSL4SIRT2ELK1
Genes (9): TNF, MKI67, ELK1, GFAP, PKM, SIRT2, ACSL4, SOX9, NOBOX
